Paper: PMC10979900
Gene lists read by software from the paper's tables and supplementary files (Rummagene). Names were converted to human gene symbols, whatever the organism studied; row order is not kept.

Column: nihpp-2024.03.10.584323v1.nxml-Table_2-Gene
Genes (8): ANXA1 CD33 CD36 CX3CR1 LRP1 MARCO TLR8 TSPO
